Source: Rummagene, which extracts columns of genes from supplementary tables. Genes are given as human symbols even where the study used another organism, and not in the table's order.

Genes (117): ABHD6 ADAM8 ADCY5 AGR3 ALDH9A1 ALG11 ALKBH5 ANXA5 ARHGAP30 ARL11 ASTN1 ATRN BCDIN3D BIN1 BIN3 BST1 C1QTNF7 CASZ1 CCNC CLCN5 CNOT2 COL9A1 COP1 COQ8B DACH2 DAZAP1 DGKB DIDO1 DMTN EIF5B EMX1 ENOX1 EXOC6B FAM13A FBLN2 FSTL1 GHRHR GPC1 HMGA2 HOXB9 IARS1 IL1RAPL2 INTS6 ITGB1 KCNRG KDR KLHL20 KPNA3 KRT7 LHFPL6 LIN54 LINGO1 MAGI1 MEA1 METTL21C MUTYH MYO9A MYRF ONECUT3 OTUB1 PAPPA2 PDZRN4 PHOSPHO1 PLXNB2 PPP1R12B PPP2R5C PRDM16 PRDM5 PRICKLE1 PRRG3 PSMD1 PTPRB RAP1B RAP1GAP RARB RB1 RBKS RBM47 RBMS3 RGS16 RNASEH2B RNASEL RPL18A RPTOR RUNX1 SEC13 SEC31A SERPINE3 SFMBT2 SH3KBP1 SHARPIN SKI SLC39A14 SLC4A11 SNX13 SRGAP1 SYT6 TBC1D30 TBC1D4 TBK1 THAP9 TNIP3 TRIM13 TRMT6 TSPAN12 TSPAN32 TUBGCP6 UBR7 UNC5D VGLL4 VNN1 VPS41 VWA2 WDFY2 XPOT ZEB2 ZNF638
Column: EVA-14-1095-s003.xlsx-S3-Unnamed_4
Caption: Genomic DNA was isolated from 135 samples of 37 breeds (Table **S1**)  Table S1‐S6  Click here for additional data file

Genes (137): ABHD6 ADCY6 AGR3 ALG11 ALKBH5 ALPL ANXA5 ART4 ASTN1 ATRN BCDIN3D BIN1 BIN3 BST1 C1QTNF7 CASZ1 CCNC CFAP69 CHST12 CLCN5 CNOT2 CNTN1 COL9A1 COP1 COQ8A CPED1 CTNNA1 CXCL12 CYP3A5 DACH2 DGKB DIDO1 EGR3 EIF5 EIF5B EMX1 ENOX1 ENTPD1 ERLIN1 EXOC6B FAM13A FBLN2 FSTL1 FZR1 GET4 GHRHR GPC1 GRAMD1C HMGA2 HOXB9 HS3ST1 IARS1 IL1RAPL2 INTS6 ITGB1 KCNRG KDR KLHDC3 KLHL20 KPNA3 KRT7 LHFPL6 LIN54 LINGO1 LIPT1 MAGI1 METTL21C MGST3 MYO9A MYRF NAA40 NDUFS7 PAPPA2 PDZRN4 PHOSPHO1 PLXNB2 PPP1R12B PPP2R5C PPP3CC PRDM16 PRDM5 PRICKLE1 PSMD1 PTPRB RAP1B RARB RASSF3 RB1 RBKS RBM47 RBMS3 RCBTB1 RGS16 RGS8 RNASEH2B RPL18A RPTOR RUNX1 SEC13 SEC31A SELENOO SERPINE3 SFMBT2 SFXN5 SH3KBP1 SHARPIN SKI SLC39A14 SLC4A11 SNX13 SRGAP1 SYT6 TBC1D30 TBC1D4 TBK1 THAP5 TMC3 TMEM272 TNIP3 TRABD TRIM13 TRMT6 TSPAN12 TSPAN32 TUBGCP6 UBR7 UNC5D USF1 VGLL4 VIRMA VNN1 VPS41 VWA2 WDFY2 ZEB2 ZNF488 ZNF638
Column: EVA-14-1095-s003.xlsx-S4-Unnamed_13
Caption: Genomic DNA was isolated from 135 samples of 37 breeds (Table **S1**)  Table S1‐S6  Click here for additional data file

Genes (84): ABHD6 ADAM8 ADCY5 AGR3 ALDH9A1 ALG11 ANXA5 ARL11 ASTN1 ATRN BCDIN3D BIN1 BIN3 BST1 C1QTNF7 CLCN5 CNOT2 COP1 COQ8B DACH2 DAZAP1 DGKB DMTN EMX1 ENOX1 EXOC6B FAM13A FSTL1 HMGA2 IL1RAPL2 INTS6 ITGB1 KCNRG KDR KLHL20 KPNA3 LHFPL6 LIN54 LINGO1 MAGI1 METTL21C OTUB1 PAPPA2 PDZRN4 PHOSPHO1 PPP1R12B PPP2R5C PRDM16 PRDM5 PRICKLE1 PRRG3 PSMD1 PTPRB RAP1B RAP1GAP RB1 RGS16 RNASEH2B RNASEL RPL18A RPTOR RUNX1 SEC31A SERPINE3 SH3KBP1 SKI SLC39A14 SNX13 SRGAP1 SYT6 TBC1D30 TBC1D4 TBK1 TNIP3 TRIM13 TRMT6 TSPAN12 TSPAN32 TUBGCP6 UBR7 VWA2 WDFY2 XPOT ZEB2
Column: EVA-14-1095-s003.xlsx-S5-Unnamed_4
Caption: Genomic DNA was isolated from 135 samples of 37 breeds (Table **S1**)  Table S1‐S6  Click here for additional data file

Paper: PMC8061282
